Paper: PMC12538952 (part 3 of 6)
Gene lists read by software from the paper's tables and supplementary files (Rummagene). Names were converted to human gene symbols, whatever the organism studied; row order is not kept.

Column: 12864_2025_12133_MOESM10_ESM.xlsx-Supplementary_table_4_C-Unnamed_24
Genes (1904): AADACL2, AADACL3, AAMDC, ABCA12, ABCA13, ABCC2, ABCC9, ABCD3, ABHD14A, ABI1, ABL2, ABTB3, ACAD11, ACAN, ACBD3, ACOT7, ACOT8, ACP6, ACTL8, ACTR8, ACVR1B, ACY1, ADAM12, ADAM23, ADAMDEC1, ADAMTS14, ADAMTS17, ADAMTS18, ADAMTS2, ADAMTS5, ADAMTSL1, ADAMTSL3, ADAT2, ADCK1, ADCY5, ADCY8, ADD2, ADGRB3, ADGRD1, ADGRL2, ADGRV1, AFF3, AFG1L, AGBL1, AGK, AGL, AGTPBP1, AHI1, AHSA1, AIDA, AIG1, AJAP1, AK2, AK5, AK6, AK7, AKAP3, AKAP6, AKAP7, AKNA, AKT3, ALB, ALCAM, ALDH1L2, ALG8, ALG9, ALK, ALKBH8, ALPK2, AMBRA1, AMDHD1, AMOTL1, AMPD1, AMPH, ANAPC15, ANAPC4, ANGPT1, ANK2, ANK3, ANKK1, ANKRD28, ANKRD6, ANKS1A, ANLN, ANO2, ANO3, ANO4, ANO6, ANTXR2, ANXA13, ANXA5, AOPEP, AP1G1, AP1S3, AP3B1, APBB1IP, APC, APOBEC1, APP, APPL2, APTX, AQP5, AQP6, ARF3, ARFGAP3, ARFGEF1, ARG2, ARGLU1, ARHGAP12, ARHGAP18, ARHGAP20, ARHGAP21, ARHGAP23, ARHGAP28, ARHGAP31, ARHGAP35, ARHGAP42, ARHGEF12, ARHGEF28, ARL6IP5, ARL8B, ARL9, ARMC2, ARMC3, ARMC8, ARMC9, ARMH1, ARPP21, ART4, ASAH1, ASB5, ASCL1, ASIC2, ASRGL1, ASTE1, ASTN2, ASXL2, ASXL3, ATF7IP, ATG16L1, ATG5, ATG7, ATIC, ATL2, ATM, ATP10B, ATP13A3, ATP13A4, ATP1A1, ATP2A3, ATP2B1, ATP2C1, ATP5F1C, ATP6V0A2, ATP6V1B1, ATP8A2, ATP8B1, ATP9A, ATRNL1, ATXN1, AUH, B3GNT3, B4GALNT3, B4GALT5, B4GALT7, BABAM2, BACH2, BARX1, BARX2, BATF, BBS10, BBX, BCAP29, BCAR3, BCHE, BCKDHB, BCL7A, BCL7B, BDH1, BEND5, BEND7, BICC1, BICD1, BICDL1, BIN1, BIVM, BMAL2, BMERB1, BMP7, BMPER, BMS1, BPGM, BPTF, BRCA2, BRI3BP, BSND, BTBD1, BTBD2, BTC, C10orf67, C11orf65, C1orf141, C1orf94, C2CD3, C4orf17, C6, C7orf25, C8orf34, C8orf89, CA10, CA5A, CACHD1, CACNA1D, CACNA1I, CACNA2D1, CACNA2D3, CACNB4, CADM1, CADM2, CAMK1D, CAMSAP2, CARD19, CARM1, CARMIL1, CASP6, CASP8AP2, CASQ2, CBLB, CCDC12, CCDC137, CCDC138, CCDC149, CCDC18, CCDC191, CCDC3, CCDC38, CCDC6, CCDC60, CCDC85A, CCL14, CCL28, CCN2, CCND2, CCNY, CCRL2, CCSER1, CCSER2, CD109, CD164, CD3E, CD53, CD82, CD86, CDC40, CDCA2, CDCA7L, CDH12, CDH19, CDH20, CDH22, CDH23, CDH6, CDH7, CDH8, CDHR2, CDHR3, CDIN1, CDKAL1, CDKL1, CDKN2A, CDON, CDS1, CEACAM19, CELA1, CELF3, CELF4, CELSR1, CENPS, CEP112, CEP126, CEP128, CEP250, CEP83, CEPT1, CERKL, CERS6, CFAP20DC, CFAP58, CFAP91, CFAP97, CFTR, CHAT, CHD2, CHD6, CHD7, CHKA, CHN1, CHRM3, CHRNA2, CHRNA3, CHST11, CHST9, CIB4, CIITA, CIMIP2C, CIT, CKAP4, CKAP5, CLASP2, CLCC1, CLCN3, CLCN6, CLDN10, CLDN8, CLEC4A, CLEC4D, CLEC6A, CLEC7A, CLGN, CLK4, CLMN, CLPX, CLSTN2, CLXN, CLYBL, CMPK2, CNBD1, CNKSR3, CNMD, CNRIP1, CNTN3, CNTN4, CNTN6, COA5, COCH, COG4, COG5, COG7, COL11A1, COL13A1, COL25A1, COL4A2, COL4A4, COL5A2, COL6A2, COL6A3, COL6A5, COL8A1, COLEC12, COPS7B, CORIN, COX15, COX5B, CPA3, CPA6, CPB1, CPED1, CPNE1, CPNE8, CPPED1, CPQ, CPVL, CRACR2A, CRADD, CREB3L1, CREB5, CRIM1, CRISPLD1, CRNKL1, CROCC, CRPPA, CRYAB, CRYBA4, CRYBG1, CRYGN, CRYL1, CSDE1, CSE1L, CSMD1, CSMD2, CSMD3, CSNK1G3, CSRNP3, CSRP2, CSTA, CSTPP1, CTDSPL, CTIF, CTNNA3, CTNNBL1, CTNND2, CTSA, CTSL, CTSO, CTTNBP2, CUBN, CUL5, CUX1, CWC22, CWC25, CWF19L1, CXADR, CXCL12, CYB5R5, CYFIP1, CYTH3, DAAM2, DAB2IP, DACH1, DAO, DAPK2, DCAF1, DCAF6, DCBLD2, DCC, DCDC2C, DCLK1, DCT, DCTD, DCTN1, DCTN3, DDIT4, DDR1, DDR2, DDX47, DENND1A, DENND2C, DERA, DEUP1, DGKE, DGKG, DHX57, DIAPH3, DIDO1, DIO1, DIP2B, DIPK1A, DIS3L2, DIXDC1, DKK2, DLG1, DLGAP1, DLST, DMRTA1, DMXL1, DNAAF4, DNAAF9, DNAH10, DNAH11, DNAH12, DNAH5, DNAH9, DNAI4, DNAJB9, DNAJC18, DNAJC21, DNAJC6, DNASE2B, DNM3, DNMBP, DOCK1, DOCK3, DOCK4, DOCK8, DOK6, DOP1A, DPF3, DPH5, DPP10, DPY19L4, DPYD, DPYSL2, DRAM2, DRC1, DRD2, DRD3, DSN1, DST, DTNA, DTWD1, DTX3L, DUOX1, DUOXA1, DYDC1, DYRK4, DZIP1, DZIP3, E2F7, EBPL, EDEM1, EDIL3, EDNRB, EEF2K, EFCAB6, EFL1, EFNA5, EFNB2, EFR3B, EIF2A, EIF2B3, EIF3H, EIF4G3, ELAC1, ELAPOR1, ELK3, ELMO1, ELMO2, ELMOD1, ELOVL7, ELP3, ELP6, EMCN, EML1, ENOPH1, ENOX1, ENTPD1, ENTPD7, EP400, EPB41, EPB41L1, EPB41L2, EPB41L3, EPG5, EPHA3, EPHA7, EPHB1, EPM2A, EPPIN, ERC1, ERC2, ERCC3, ERCC5, ERCC6L2, EREG, ERI3, ESR1, ESRRB, ETV6, EVC2, EXOC2, EXPH5, EXT1, EXT2, EXTL3, EYA1, EYA2, EYA3, EYA4, EZR, F11R, FAAH, FAM117A, FAM120A, FAM135A, FAM168B, FAM171A1, FAM174B, FAM193B, FAM222A, FAM227A, FAM240B, FAM241B, FAM3C, FANK1, FARP1, FARS2, FBLIM1, FBN1, FBN2, FBXL17, FBXO42, FBXW11, FBXW8, FCHSD2, FECH, FER, FERRY3, FGD3, FGD6, FGF12, FGF14, FGF18, FGF6, FGGY, FHIP1A, FHOD3, FIG4, FKBP1B, FLACC1, FLI1, FLT3, FMN1, FMN2, FMNL2, FN1, FNDC7, FOXB2, FOXJ2, FOXO3, FOXP1, FRAS1, FREM3, FRMD4A, FRY, FRZB, FSD2, FSTL4, FSTL5, FUT8, FYRD1, GAB2, GABRA6, GABRG3, GALNT1, GALNT13, GALNT17, GALNT7, GALNTL5, GALNTL6, GAN, GAP43, GAREM1, GARIN6, GAS2, GAS7, GASK1A, GASK1B, GBE1, GCC2, GCG, GDAP1, GEMIN2, GFOD1, GFPT2, GFRAL, GGA2, GK5, GLDC, GLI2, GLIS1, GLRA3, GLT1D1, GLTP, GMDS, GNAO1, GNG12, GNG2, GOLGA3, GOLGA5, GOLIM4, GPA33, GPAT3, GPATCH2L, GPBP1, GPCPD1, GPD2, GPHN, GPM6A, GPR156, GPR158, GPR176, GPR6, GPRC5B, GPRIN2, GPSM2, GRAMD1B, GRAMD2B, GRB14, GRIA1, GRIA2, GRIK1, GRIK2, GRIK4, GRIN2B, GRK6, GRK7, GRM1, GRM5, GRM7, GRP, GRXCR1, GSDME, GSE1, GSTZ1, GTF2B, GTF2H3, GUF1, GULP1, GXYLT2, H2AJ, H2AX, HACE1, HADHA, HADHB, HAL, HAND2, HBE1, HBS1L, HCLS1, HCN1, HDAC5, HDAC9, HDIP1, HEATR3, HEATR5B, HEBP1, HECTD2, HECTD3, HECW2, HEPHL1, HERC2, HERC3, HGD, HHLA2, HIBCH, HIP1, HIPK1, HK2, HMCN1, HNF1A, HPGDS, HS2ST1, HSD11B1, HSD17B12, HSD17B3, HSPB2, HSPBAP1, HSPH1, HTR2A, HVCN1, IDO2, IFI44, IFIH1, IFNGR1, IFNLR1, IFT140, IFT54, IFT74, IGF2BP3, IGSF11, IGSF21, IGSF3, IKZF2, IL12RB2, IL22RA1, IL33R, IL5, IL5RA, IMP4, IMPG2, ING1, INKA2, INPP5D, INSR, INSYN2B, INTS12, INTS4, INTS8, INTU, IQCB1, IQCF5, IQSEC3, IQUB, IRAG2, IRF8, ISG15, ITGA10, ITGA2, ITGA7, ITGA8, ITGA9, ITGBL1, ITIH1, ITIH2, ITIH3, ITIH4, ITIH5, ITM2B, ITPR1, ITPR2, ITPRID2, ITSN2, IWS1, IYD, JADE1, JAML, JAZF1, JCAD, JMJD1C, JPH1, JPH2, KANK1, KAT14, KATNAL1, KATNAL2, KAZN, KCNA2, KCND3, KCNE4, KCNH5, KCNH7, KCNIP4, KCNK9, KCNMB3, KCTD14, KDM2B, KDM4A, KDM4C, KDR, KIAA0513, KIAA0586, KIAA0825, KIAA1217, KIAA1958, KIF13A, KIF13B, KIF15, KIF20B, KIF6, KLC1, KLF12, KLF7, KLF9, KLHDC4, KLHL14, KLHL18, KLHL29, KLHL42, KLRK1, KMO, KMT2C, KPLCE, KRT28, KRTAP8-1, KSR2, KYAT3, L2HGDH, L3MBTL3, LAMA2, LAMA4, LAMC2, LARGE1, LARGE2, LARP4B, LARS2, LATS2, LCLAT1, LCT, LDHC, LELP1, LGR5, LIN52, LIN7A, LIPC, LIPG, LIPI, LIPT1, LMAN2L, LMBRD1, LONRF2, LOXHD1, LOXL2, LOXL4, LPIN2, LPP, LPXN, LRBA, LRCH1, LRIG2, LRIT3, LRMDA, LRP1B, LRP2, LRRC2, LRRC36, LRRC69, LRRC7, LRRC74A, LRRK2, LSAMP, LTBP2, LVRN, LY96, LYSET, LYST, LZTS1, M6PR, MACF1, MAGI2, MAGI3, MAK, MALRD1, MALT1, MANEA, MAP2K1, MAP3K5, MAP3K9, MAP7, MAPK10, MAPK8, MAPK9, MAPRE2, MARCHF4, MAT2B, MATCAP2, MATN2, MB21D2, MBIP, MBNL1, MBNL2, MBOAT1, MCC, MCCC1, MCOLN2, MCTP1, MCTP2, MCUB, MDFIC, MDFIC2, MDN1, ME2, MED12L, MED13L, MED19, MED30, MEGF11, MEI4, MELTF, METTL21C, METTL24, METTL25, MFN2, MFRP, MFSD2B, MFSD6, MGARP, MGAT3, MGAT4C, MGST1, MIA3, MINDY3, MIPOL1, MIX23, MKKS, MKLN1, MLANA, MLF2, MMACHC, MMRN1, MOCOS, MORC1, MOXD1, MPHOSPH9, MPV17L2, MRNIP, MROH2A, MROH5, MROH8, MRPL4, MRPL42, MSANTD2, MSANTD3, MSI2, MSRA, MTAP, MTARC2, MTCL1, MTFR1, MTMR2, MTMR3, MTMR6, MTPAP, MTR, MTRES1, MTSS1, MTUS2, MUTYH, MVB12B, MYCBP2, MYH15, MYLK, MYO16, MYO18B, MYO1E, MYO1H, MYO3A, MYO3B, MYO5A, MYO5B, MYO7B, MYRIP, NAALADL2, NALCN, NALF1, NAMPT, NAPEPLD, NARS1, NARS2, NAV2, NAV3, NBEA, NBEAL1, NCALD, NCAM1, NCF2, NCKAP1L, NCKAP5, NCOA2, NCOA3, NCOR2, NDC80, NDRG1, NDST3, NDST4, NDUFA2, NDUFB4, NEDD4L, NEK5, NELL2, NEURL2, NFATC2, NFIB, NIM1K, NIN, NINJ2, NIPA1, NIPAL2, NISCH, NLGN1, NLRC4, NME6, NME7, NME9, NMNAT2, NMNAT3, NMRAL1, NMT2, NMUR2, NNT, NOB1, NOL4, NOL7, NOS1, NOVA1, NOX3, NOX4, NOX5, NPAT, NPHP3, NPY2R, NQO1, NR1H4, NRCAM, NRP2, NRXN2, NSMAF, NT5DC3, NTM, NTMT2, NTNG1, NTRK2, NTRK3, NUBPL, NUP107, NUP153, NUP210, NWD1, NWD2, NXPE3, NXPE4, NXPH2, NYAP2, OAS1, OBSCN, OC90, ODAD4, OLFM2, ONECUT1, ONECUT2, OPCML, OR10W1, OR13C4, OR14J1, OR2AP1, OR2M4, OR4K2, OR51I1, OR51T1, OR5B2, OR5B3, OR6C4, OR6C74, ORC5, OSBPL3, OSBPL8, OSCAR, OSCP1, OSMR, OTOF, OTOGL, OXR1, P2RX4, P2RX7, PAAF1, PACS1, PACSIN2, PAG1, PAH, PAIP2B, PAK1, PALLD, PALM2AKAP2, PALMD, PAM, PAMR1, PAN3, PANX3, PAPLN, PAPPA2, PARD3B, PARG, PARM1, PARP11, PARP4, PARP8, PARP9, PARS2, PARVA, PATL1, PAWR, PAX5, PBX1, PBX3, PCBD2, PCBP4, PCCA, PCDH15, PCDH20, PCIF1, PCM1, PCNX2, PCSK1, PCSK6, PCSK7, PDE1A, PDE1C, PDE4D, PDE6A, PDE7A, PDE7B, PDE9A, PDGFRA, PDIA4, PDIA5, PDPN, PDS5B, PDSS2, PDZD2, PECR, PELI2, PEX5L, PEX7, PFKFB3, PGAP2, PGM5, PGPEP1, PHACTR2, PHACTR3, PHC1, PHC2, PHF2, PHF21A, PHF21B, PHKB, PHLPP1, PHOSPHO2, PHTF1, PHYH, PI4KB, PIBF1, PIERCE2, PIGN, PIGR, PIP4K2A, PIP4K2B, PJA2, PKN2, PKNOX2, PKP4, PLA2G6, PLA2R1, PLAC8, PLBD2, PLCB1, PLCL2, PLCXD3, PLD1, PLD5, PLEKHA5, PLEKHB2, PLEKHM3, PLOD2, PLPPR1, PLS1, PLSCR5, PLTP, PLXDC1, PLXDC2, PLXNA2, PMP22, PNPLA3, PNPLA5, POFUT3, POGLUT1, POGLUT2, POLR3B, POPDC1, POSTN, POU2AF1, POU2AF2, POU2F3, PPARA, PPHLN1, PPIL1, PPM1H, PPP1R12A, PPP1R14C, PPP1R16B, PPP1R1C, PPP1R3A, PPP2R2B, PPP2R3A, PPP2R3C, PPP3CA, PPP4R2, PRCP, PRDM1, PRDM2, PRDM4, PREP, PREX1, PREX2, PRKACB, PRKAR2A, PRKCE, PRKG1, PRKRA, PRMT8, PROX2, PRR15, PRR16, PRRT1, PRRX1, PRTFDC1, PSD3, PSMD4, PSPH, PTGER3, PTGFR, PTGIS, PTGR1, PTH, PTH2R, PTPDC1, PTPN14, PTPN4, PTPRA, PTPRG, PTPRK, PTPRN2, PTPRO, PTPRQ, PTPRR, PTPRT, PTTG1IP, PXYLP1, R3HDML, RAB10, RAB12, RAB29, RAB7B, RABGAP1L, RACGAP1, RAD51AP1, RAD54L2, RALB, RALBP1, RALGAPA2, RALY, RARB, RASGRF2, RASSF5, RASSF6, RASSF8, RAVER2, RB1, RBM11, RBM19, RBMS1, RBMS2, RBMS3, RBP2, RBPMS, RBSN, RCAN1, RCAN2, RCN1, RCN3, RDH10, RDX, REEP1, REEP4, REG4, RELN, REPS1, REXO2, RFC3, RFX3, RFX4, RGS18, RGS20, RHBDD1, RHOT1, RIBC2, RIC3, RIC8B, RIF1, RIGI, RILPL1, RIMBP2, RIMS2, RIOX2, RIPOR3, RNF10, RNF11, RNF115, RNF125, RNF138, RNF139, RNF144B, RNF150, RNF168, RNF175, RNF214, RNF215, RNF216, RNF217, RNF32, RNF8, RNGTT, ROBO2, ROR2, RPA1, RPH3A, RPN2, RPS6KA2, RPS6KC1, RPTOR, RRAGD, RRH, RRP9, RSF1, RSPH4A, RSPO2, RSU1, RTCA, RTL6, RTN4IP1, RUFY1, RUSC2, RXFP1, RYBP, RYR2, RYR3, S100A8, S100B, SACK1D, SACM1L, SAG, SAMM50, SAMSN1, SARS1, SATB2, SAXO1, SBF2, SBNO1, SBSPON, SCAF8, SCAND3, SCAPER, SCARA5, SCARB1, SCD5, SCFD2, SCG3, SCIN, SCML4, SCN1A, SCN2A, SCN3A, SCN7A, SCN8A, SCN9A, SCP2, SCRG1, SCRN3, SCUBE1, SCYL2, SDC2, SDCBP, SDCCAG8, SDK2, SDSL, SEC24B, SEC63, SECISBP2L, SEL1L2, SEL1L3, SELENOO, SEMA3A, SEMA3B, SEMA3C, SEMA3E, SEMA5B, SENP6, SENP7, SERGEF, SERPINA5, SERPINA6, SERPINB9, SERPINI2, SESN1, SESN3, SETBP1, SETD4, SETDB1, SETDB2, SEZ6L, SFMBT2, SFSWAP, SGCD, SGCG, SGIP1, SGMS1, SGMS2, SH3D19, SH3GL2, SH3RF3, SHC3, SHC4, SHISAL1, SHLD1, SHPK, SHQ1, SHROOM3, SHTN1, SIAE, SIK2, SIK3, SIN3A, SIPA1L1, SIPA1L3, SIRT4, SLC10A2, SLC12A1, SLC12A8, SLC13A1, SLC13A3, SLC14A2, SLC15A4, SLC16A4, SLC16A7, SLC17A6, SLC17A8, SLC18A1, SLC18A2, SLC1A7, SLC22A13, SLC24A2, SLC24A3, SLC24A4, SLC25A20, SLC25A21, SLC26A5, SLC2A13, SLC2A9, SLC33A1, SLC35B3, SLC35D1, SLC36A1, SLC36A2, SLC37A2, SLC38A10, SLC38A11, SLC39A12, SLC39A14, SLC40A1, SLC41A2, SLC49A4, SLC5A8, SLC6A11, SLC6A15, SLC6A17, SLC6A20, SLC7A1, SLC7A8, SLC8A3, SLC9A8, SLC9A9, SLC9C1, SLCO1A2, SLIT1, SLX4IP, SMAD9, SMAP1, SMARCAL1, SMC1B, SMCO1, SMCO3, SMIM10L1, SMKR1, SMOC1, SMYD3, SMYD5, SNAP25, SND1, SNRNP35, SNTG1, SNX1, SNX10, SNX2, SNX25, SNX29, SNX30, SNX9, SOAT1, SOHLH2, SORCS1, SORCS3, SORL1, SP110, SPAG17, SPCS3, SPDL1, SPINK5, SPON1, SPPL3, SPRED1, SPSB2, SPSB4, SPTLC1, SPTLC2, SRCIN1, SREBF2, SRGAP1, SRGAP3, SRGN, SSBP3, SSH1, ST14, ST3GAL3, ST7L, ST8SIA1, ST8SIA2, ST8SIA4, ST8SIA5, ST8SIA6, STAB2, STARD13, STAT1, STAU2, STIL, STIM1, STK3, STK32B, STK33, STK39, STK4, STMN2, STON2, STOX2, STPG1, STPG2, STX8, STXBP3, STXBP4, STXBP5L, STXBP6, STYK1, STYXL2, SUCLG1, SUDS3, SULF1, SULF2, SUMF1, SUN1, SUN3, SUSD1, SV2B, SV2C, SVEP1, SVIL, SVOP, SYCP2, SYK, SYN2, SYNE1, SYNE2, SYNE3, SYNJ1, SYNJ2, SYS1, SYT1, SYT10, SYT6, SYT9, TACC2, TAF3, TAF4B, TAFA4, TANC2, TARS3, TASOR2, TASP1, TATDN1, TATDN2, TAX1BP1, TBATA, TBC1D12, TBC1D14, TBC1D15, TBC1D30, TBC1D32, TBC1D5, TBC1D9B, TBCEL, TBX15, TBX5, TCAIM, TCF20, TCF4, TCTN2, TDRD3, TDRD5, TDRD9, TDRKH, TEAD4, TECRL, TECTA, TENM4, TERF1, TET3, TFCP2, TFCP2L1, TFDP2, TFEC, TG, TGFBR3, TGM2, TGM5, THADA, THAP4, THAP5, THEM4, THOC5, THRB, THSD7B, THUMPD2, THY1, TIAL1, TIAM2, TIGAR, TLL2, TM7SF3, TMC2, TMCO2, TMEFF1, TMEFF2, TMEM106C, TMEM108, TMEM117, TMEM131, TMEM131L, TMEM132B, TMEM132C, TMEM14A, TMEM169, TMEM184B, TMEM185B, TMEM200C, TMEM218, TMEM232, TMEM233, TMEM26, TMEM38A, TMEM44, TMEM51, TMEM53, TMEM63C, TMPRSS11E, TMPRSS13, TMTC1, TMTC2, TNC, TNIK, TNIP3, TNN, TNNI3K, TNR, TNRC18, TNRC6B, TOGARAM2, TOPAZ1, TOX2, TP53I11, TPCN1, TPD52, TPGS2, TPH2, TPMT, TPR, TPRG1, TRABD2B, TRAPPC10, TRAPPC9, TRDMT1, TRERF1, TRHDE, TRIM2, TRIM29, TRIM44, TRIM55, TRIM66, TRIM67, TRIM72, TRIP12, TRNT1, TROAP, TRPA1, TRPC4, TRPC6, TRPS1, TSHR, TSHZ2, TSHZ3, TSPAN11, TSPAN12, TSPAN9, TSPO, TTC21B, TTC28, TTC29, TTC9, TTF2, TTLL1, TTLL2, TTLL5, TTLL8, TTPAL, TTYH1, TUB, TUBGCP5, TUFT1, TULP3, TUSC1, TUSC3, TXNDC11, TXNDC12, TXNDC16, TXNL1, TXNRD1, UBE2E3, UBE3B, UBE3C, UBR4, UBTD2, UBXN2A, UCP1, UGGT1, UGT8, UIMC1, UMPS, UNC13A, UNC5D, UNC79, UNC80, UPK1B, UPK3A, UPP1, UQCRC1, URB1, URB2, UROD, USP2, USP24, USP25, USP30, USP42, UST, UVRAG, VANGL1, VAT1L, VAV3, VGLL4, VIM, VIPR2, VIT, VKORC1L1, VOPP1, VPS13A, VPS26C, VPS41, VPS54, VPS8, VSIG10, VSNL1, VSTM5, VSX2, VWC2L, VWF, VXN, WAC, WARS2, WASF3, WASHC4, WDCP, WDFY3, WDPCP, WDR27, WDR3, WDR33, WDR49, WDR55, WDR59, WDR64, WDR7, WDR77, WHRN, WLS, WNK2, WNT5B, WSCD2, WWC2, XKR4, XPO4, XPO6, XRCC1, XRCC4, XRCC6, XXYLT1, XYLB, YARS1, YEATS2, YIPF1, ZBTB11, ZBTB20, ZBTB37, ZBTB38, ZBTB7C, ZC3H12C, ZC3H7B, ZC3HC1, ZCCHC10, ZCCHC2, ZCCHC7, ZDHHC17, ZDHHC3, ZDHHC4, ZDHHC7, ZFP64, ZHX3, ZMIZ1, ZMYM2, ZNF140, ZNF180, ZNF202, ZNF365, ZNF366, ZNF384, ZNF397, ZNF407, ZNF438, ZNF532, ZNF536, ZNF554, ZNF583, ZNF609, ZNF618, ZNF687, ZNF704, ZNF782, ZNF786, ZNF79, ZNF8, ZNFX1, ZNHIT6, ZNRF3, ZP4, ZPBP, ZPLD1, ZRANB3, ZSCAN16, ZSCAN23, ZYG11A

Column: 12864_2025_12133_MOESM10_ESM.xlsx-Supplementary_table_4_D-Unnamed_5; 12864_2025_12133_MOESM10_ESM.xlsx-Supplementary_table_4_D-Unnamed_24
Genes (33): ATP8B3, CCDC27, CD84, CFAP54, CIMAP1B, COX15, CUTC, DCLRE1C, DDX4, DENND1C, DHRS7, DIAPH3, DLST, EMID1, FNDC3A, GNE, HECW1, LRP12, LRRC7, LRRC9, LYSET, MITF, NRG1, NUDT9, PDE3A, SELL, SPARCL1, TIPE3, TMEM63C, VPS13D, WDR25, ZDHHC13, ZNF35

Column: 12864_2025_12133_MOESM10_ESM.xlsx-Supplementary_table_4_E-Unnamed_5
Genes (80): ACAT1, ACSF3, ADAMTS6, ADAMTSL1, ADAMTSL3, ADGRL2, ADRA1A, AFG2A, ANXA13, AOPEP, ARID2, ARNT2, ASCC3, ATR, BICDL1, BIRC6, CAMKK2, CFAP251, COL2A1, COPS4, CPAP, CRCP, DACH1, DCAF10, DCPS, DMRT1, EXOC1, FBXO11, GRM4, GSG1L, HDGFL3, HP1BP3, HTR1B, ITGB3BP, JAK1, KANSL2, KDM1A, KIRREL3, LATS2, LIN54, LNX1, LRP1, LSS, LUZP1, MCM3AP, MELK, NCAPG2, NDRG3, NELL1, NFX1, NISCH, NUP37, OXSR1, PALS2, PARPBP, PLAA, POC1B, POP1, PTK2, PTPN1, SH3GL3, SLC17A1, SLC24A4, SMC1B, SMG6, SORBS2, SOX6, SUPT3H, TANGO6, TAX1BP1, TEX46, TNIP2, TOR3A, TPST1, TUBGCP5, TYSND1, USP22, VPS35, WDR93, YWHAG

Column: 12864_2025_12133_MOESM10_ESM.xlsx-Supplementary_table_4_E-Unnamed_24
Genes (79): ACAT1, ACSF3, ADAMTS6, ADAMTSL1, ADAMTSL3, ADGRL2, ADRA1A, AFG2A, ANXA13, AOPEP, ARID2, ARNT2, ASCC3, ATR, BICDL1, BIRC6, CAMKK2, CFAP251, COL2A1, COPS4, CPAP, CRCP, DACH1, DCAF10, DCPS, DMRT1, EXOC1, FBXO11, GRM4, GSG1L, HDGFL3, HP1BP3, HTR1B, ITGB3BP, JAK1, KDM1A, KIRREL3, LATS2, LIN54, LNX1, LRP1, LSS, LUZP1, MCM3AP, MELK, NCAPG2, NDRG3, NELL1, NFX1, NISCH, NUP37, OXSR1, PALS2, PARPBP, PLAA, POC1B, POP1, PTK2, PTPN1, SH3GL3, SLC17A1, SLC24A4, SMC1B, SMG6, SORBS2, SOX6, SUPT3H, TANGO6, TAX1BP1, TEX46, TNIP2, TOR3A, TPST1, TUBGCP5, TYSND1, USP22, VPS35, WDR93, YWHAG

Column: 12864_2025_12133_MOESM10_ESM.xlsx-Supplementary_table_4_F-Unnamed_5
Genes (131): ADAMTSL3, AHI1, ALLC, ARHGAP21, ATP10A, ATP9B, AUH, BCAS3, BICC1, CABCOCO1, CACNA1C, CACNA2D4, CAMK1D, CASQ1, CCDC60, CCDC69, CEPT1, CHD9, CNTN6, COX15, CROT, CRYL1, CSMD3, CUBN, DCLK1, DCTPP1, DENND2D, DHX34, DLG1, DNAH8, DNAH9, EDIL3, EFL1, EHHADH, ENOPH1, ERC1, EXOC5, FAM171A1, FAR1, FARP1, FCHSD2, FRA10AC1, FUS, GALNT17, GCN1, GINS2, GJB2, GPR158, GPR61, GRXCR2, HECW2, HTR3C, HTRA1, IFT74, IGF2BP2, IL22RA2, IRAK3, ITGA8, ITGBL1, KCND3, KIAA1217, KSR2, MAGI1, MAPK8, MCFD2, MGAT3, MMRN1, MRPL38, MRPL48, MTG2, MVP, MYO3A, NME6, NMT2, NNT, NR2E1, NYAP2, PCCA, PCDHAC2, PDE4A, PDLIM5, PIP4K2A, PKNOX2, PLCB1, PLCD4, PLGRKT, PLXDC2, PRMT8, QKI, RAB27B, RIC1, RNF157, RPLP0, S1PR1, SAMD8, SAMM50, SAXO2, SDHAF2, SELL, SFXN5, SH3GL3, SLC1A1, SLC25A16, SLC2A13, SORT1, SRP68, SS18L1, ST6GALNAC2, SVIL, SYCP1, TAOK3, TCF4, TEAD1, TG, TMEM132C, TMEM233, TNIP1, TNKS, TNRC6A, UBAC2, UCMA, USP37, USP42, USP6NL, WAC, WASHC5, WNT5B, XRRA1, ZDHHC21, ZFHX4, ZNF300

Column: 12864_2025_12133_MOESM10_ESM.xlsx-Supplementary_table_4_F-Unnamed_24
Genes (130): ADAMTSL3, AHI1, ALLC, ARHGAP21, ATP10A, ATP9B, AUH, BCAS3, BICC1, CABCOCO1, CACNA1C, CACNA2D4, CAMK1D, CASQ1, CCDC60, CCDC69, CEPT1, CHD9, CNTN6, COX15, CROT, CRYL1, CSMD3, CUBN, DCLK1, DCTPP1, DENND2D, DHX34, DLG1, DNAH8, DNAH9, EDIL3, EFL1, EHHADH, ENOPH1, ERC1, EXOC5, FAM171A1, FAR1, FARP1, FCHSD2, FRA10AC1, FUS, GALNT17, GCN1, GINS2, GJB2, GPR158, GPR61, GRXCR2, HECW2, HTR3C, HTRA1, IFT74, IGF2BP2, IL22RA2, IRAK3, ITGA8, ITGBL1, KCND3, KIAA1217, KSR2, MAGI1, MAPK8, MCFD2, MGAT3, MMRN1, MRPL38, MRPL48, MTG2, MVP, MYO3A, NME6, NMT2, NNT, NR2E1, NYAP2, PCCA, PCDHAC2, PDE4A, PDLIM5, PIP4K2A, PKNOX2, PLCB1, PLCD4, PLGRKT, PLXDC2, PRMT8, QKI, RAB27B, RIC1, RNF157, S1PR1, SAMD8, SAMM50, SAXO2, SDHAF2, SELL, SFXN5, SH3GL3, SLC1A1, SLC25A16, SLC2A13, SORT1, SRP68, SS18L1, ST6GALNAC2, SVIL, SYCP1, TAOK3, TCF4, TEAD1, TG, TMEM132C, TMEM233, TNIP1, TNKS, TNRC6A, UBAC2, UCMA, USP37, USP42, USP6NL, WAC, WASHC5, WNT5B, XRRA1, ZDHHC21, ZFHX4, ZNF300

Column: 12864_2025_12133_MOESM10_ESM.xlsx-Supplementary_table_4_G-Unnamed_5
Genes (79): ACAD11, ADAM18, ADAM33, AKAP6, ARMC3, ATP1A3, BBX, BMPER, BORCS5, C1orf105, CABLES1, CERS6, CMTM3, DIAPH1, DKK3, DNAAF4, DPY19L3, DSC2, DSC3, E2F5, EDC4, EIF5B, ETFA, FRMD4A, GALNT9, GEMIN6, GGCX, GRAP2, HABP4, HDAC4, HEBP1, HTR2A, IDO1, IGF2BP3, JADE1, KANK1, KIAA0586, LETM2, LRP6, MICU2, MNAT1, MPHOSPH8, MTMR3, OLA1, PDE4DIP, PHLPP1, PIK3C3, PLPP4, PLXDC2, PSD3, RAD52, REV1, REV3L, RPTOR, RTN1, SCAPER, SGSM3, SLC5A11, SLMAP, SNTB1, SYMPK, SYNC, SYS1, TBC1D31, TDRD15, THAP11, TMEM245, TRDMT1, TRIM55, TRIO, TRIP12, TSHR, TTLL1, VIPAS39, VTI1A, WLS, ZNF26, ZNF84, ZPBP

Column: 12864_2025_12133_MOESM10_ESM.xlsx-Supplementary_table_4_G-Unnamed_24
Genes (78): ACAD11, ADAM18, ADAM33, AKAP6, ARMC3, ATP1A3, BBX, BMPER, BORCS5, C1orf105, CABLES1, CERS6, CMTM3, DIAPH1, DKK3, DNAAF4, DPY19L3, DSC2, DSC3, E2F5, EDC4, EIF5B, ETFA, FRMD4A, GALNT9, GEMIN6, GGCX, GRAP2, HABP4, HDAC4, HEBP1, HTR2A, IGF2BP3, JADE1, KANK1, KIAA0586, LETM2, LRP6, MICU2, MNAT1, MPHOSPH8, MTMR3, OLA1, PDE4DIP, PHLPP1, PIK3C3, PLPP4, PLXDC2, PSD3, RAD52, REV1, REV3L, RPTOR, RTN1, SCAPER, SGSM3, SLC5A11, SLMAP, SNTB1, SYMPK, SYNC, SYS1, TBC1D31, TDRD15, THAP11, TMEM245, TRDMT1, TRIM55, TRIO, TRIP12, TSHR, TTLL1, VIPAS39, VTI1A, WLS, ZNF26, ZNF84, ZPBP
